Paper: PMC13786563 (part 3 of 4)
Source: Rummagene, which extracts columns of genes from supplementary tables. Genes are given as human symbols even where the study used another organism, and not in the table's order.

Column: 12864_2026_13308_MOESM1_ESM.xlsx-Table_S27-Unnamed_14
Genes (1173): CNOT12, LAPTM5, ONECUT2, KCND3, ABCA7, BICDL1, LRRC61, TNS2, CSNK1G2, POLN, GRIN2A, PDE9A, SH2B2, CPT1C, NID1, PACS1, EBF2, SDHB, VAC14, EXOC6B, GATA5, MAP2K6, BCR, SYDE1, KCNT1, FGF8, DPEP1, TEAD4, MCTP2, ADGRA2, TSPEAR, SLC29A3, ATP8A2, ABTB3, SLC12A7, SYNE3, FYCO1, UNC80, TMEM108, ESPN, ZBTB7C, EPHB1, TEAD1, TNNT3, KCNG3, ACOX2, ACTN4, UNC93B1, DCDC2C, RBP1, JAKMIP3, CCDC88C, TCF4, XKR5, RBM20, KDM4B, FAM217A, CLEC18C, GAK, PACRG, NODAL, DDC, PAX1, COG1, PODN, SULF2, ERGIC1, FECH, MS4A1, GRM4, PPP5C, ARHGAP35, RUNDC3A, ARPC1B, PCGF3, COL6A3, TERT, HDAC4, RAB37, PEG3, EN1, ATF6, B4GALT1, LSP1, MCPH1, RELT, DRAXIN, STX3, MPRIP, GAS7, SIK1, GRB10, FNDC1, IZUMO1R, NDUFA7, HHAT, CRHR1, KIAA1671, SLC22A12, NACC2, CRTC1, APOBEC2, FARS2, RNPEP, BCAN, SLC27A5, SDK2, JAKMIP1, TNNI2, HOXB3, FZD9, GALR2, MEGF11, PKP3, IFFO2, SAMD12, DCUN1D2, EPS8L2, ADAMTS17, MYOZ3, GRIN3A, TNNI1, NR4A1, MAP4K2, CFAP99, EMILIN2, ZDHHC8, TUBA8, PPM1H, KLHL26, ASIC2, AIPL1, PTPRS, BFSP1, BCL2L13, ANO2, IKBKB, CTNNBL1, SHISA4, SLC10A7, SLC24A3, CD300H, ANKMY1, RREB1, AGPAT4, PODXL2, SLC6A6, HIVEP3, PNLDC1, STKLD1, MPG, PHLPP1, COL14A1, DEPTOR, RUNX1, KCNG2, ABCA6, CLMN, STRIP2, NCOR2, TRPV3, ABCA2, BUB1, PRSS56, PACSIN3, MAPRE2, DSCC1, CHD6, MACROD1, GPT2, APCDD1, PBX4, CELSR1, IQGAP2, CAP2, DOK4, FIBCD1, VAV2, LRP8, GAS6, LARS2, PHOSPHO1, MED15, GUCY1B1, SLC9A2, HACL2, SH3BP5, ADAMTS10, GALNT17, MYO5B, SCAF1, TBX2, GATB, ARHGAP8, ABCA3, RAD52, ELL, MGLL, CLEC16A, CRACR2B, EFNB2, ADAMTS7, ADAP1, ARHGEF10, ADARB1, NPTN, DBH, ALOX5, TANC1, DKK3, RIGI, ITPR1, ZBTB7A, NTM, MYO18A, AGGF1, B4GALNT4, XPC, SYT3, PASK, SLC9A4, NDST1, RIPOR3, NDE1, CAMKK1, MYMK, MINDY4, DNMT1, CACNA2D2, DOK7, SCMH1, MOK, HIP1, MAP1S, FBLN2, PELI2, VSTM4, MTA1, NMNAT2, LTBP4, SLC22A23, APLP2, FBXO15, ASPG, GNA15, SLIT3, OPN4, DRC4, FRMD1, CDK5RAP2, DNAAF5, ATP11A, KCNH1, KRT78, FRMPD1, ATOH8, IGFN1, MYO1C, TMCO4, SLC41A1, DTX2, SARDH, RHOD, RARB, RASGEF1A, FBLN5, SCAI, GFOD1, NAV2, CABIN1, LPIN3, CSMD2, PDE8A, IGSF21, EFCC1, RNF114, EVC2, UBASH3B, DUSP8, CEP85L, MSI2, GRTP1, LMNTD2, EBF3, BRINP1, FLNB, EPN1, CA3, SNX25, CIB4, ZNF423, AGO2, ABLIM2, DDB2, SLC25A25, GTF3C1, MAP7D1, SLC25A10, SLC6A19, POMK, CAMSAP2, NAXD, PPFIA2, IGF2R, TPRN, PON1, PRR5, RCC2, SLC67A1, LIMCH1, EFHB, GALNS, OTX1, CLUH, MYL10, OTOF, MYT1L, NRDE2, HS3ST3A1, POLR3A, MCC, RALGAPA2, TBX1, XPNPEP1, EPHX2, PCNX3, ADD1, ARFGAP2, GATA2, TMEM184A, SNRNP70, PTP4A3, PALM, ARHGEF15, TMEM94, SLC25A20, LRRK1, LRRC4B, MPP4, VPS35L, SCFD2, AMZ1, CHD5, SYTL3, RAB5C, FGF6, GPR107, HTRA1, MAPRE3, VIPR2, LRRC3B, MYO16, HPCAL1, VAPB, WWOX, NOP53, RANGAP1, HIF3A, ARHGEF10L, BEST2, SIRT2, EPB41L4B, STARD5, CTIF, AK1, SH3PXD2B, SNX29, SCN5A, ATP6V1C2, MAFK, STK32C, ALDH1A3, TAFA5, DPP6, TSNARE1, ZNF536, AFF3, TMEM131L, KCNK9, LCN8, UBP1, SHOX2, COL13A1, RALGPS1, ACTN3, VGLL4, KIF3A, B4GALT6, METTL27, FAT1, SNTG2, BANP, OSBPL1A, ERC2, PLCL2, SIPA1L3, FERMT3, AP1G2, PPP2R5D, IRF4, MAN1C1, COL26A1, ANO6, MEGF6, ANKH, OSBP2, SAE1, EIF4EBP3, NEK7, IL4I1, ITSN1, MAEA, IP6K3, KSR2, SYNM, CMBL, ECPAS, LHX6, CBFA2T3, AKAP13, TENT4A, ELMO2, MEI4, EVL, ZFYVE21, VASH2, SLC17A7, ITPKB, MAP3K9, RRP1, SH3BP2, S100A13, SMOC1, MATCAP2, ISY1, PLPP7, NALF1, PARVG, SBK2, EPS15L1, GMDS, EPHA2, PACS2, TSC2, COTL1, FAM53B, ARSG, EPHB2, HMOX2, GLUD1, SPINT2, SDK1, MICAL3, KREMEN1, MARK2, KIF1A, RPS6KA2, RAET1G, PPP6R2, SZRD1, CD247, PLD1, GRAMD2B, NPAS3, COMP, TRIM25, MYO18B, CACNG4, SLC29A1, DAB2IP, MORN1, MPPED1, DGKD, NR5A2, DNAH9, CHKA, CYGB, SHROOM2, RPTOR, ANO1, FAM163B, KLF11, PPP1R13B, IGF1R, SSBP4, LIMD1, LRBA, ZDHHC2, TMCC2, EEFSEC, AFF1, LIMK2, CDH15, GRK3, FBXO32, TAS1R2, COL5A1, DNASE1L2, PLCXD1, SLC20A2, CNN1, PLEKHA6, RANBP3, KCNK13, TAOK2, FRMD4A, DYSF, FAM111B, SMTN, OSBP, GGT5, RBM19, ABCA9, FGFR2, NOS1AP, RBFOX3, TECPR1, INPP5A, TBC1D14, SLIT1, AGRN, GRHL3, TTC28, DRC11, CCDC85C, RFX2, KMT2C, RHBDF1, COLEC11, GRIN1, ST3GAL5, IFT122, GAREM1, NKAIN1, CSMD1, KANK2, P4HTM, ITGB5, ARHGAP22, ABTB1, TMEM266, EIPR1, MROH1, EXOC3L4, RUVBL1, LETM1, FGFR1, CDK6, PRKAR1B, CSGALNACT1, SLC7A5, HS6ST1, KANK1, NADSYN1, GALNT15, SH3RF3, PRMT8, TRPV2, UPB1, RAB20, WNT7B, LRRC8D, SLC43A2, G6PD, KCNH8, PEPD, VAX2, PTPN1, CSNK1D, BMPR1A, TRIO, SORCS2, PRX, KCTD16, MXD4, TLX1, SNRK, PRAG1, CTBP2, LRRC3, CUL1, SMPX, GRIP2, AMOTL1, LCAT, NLRP6, HMCN2, LTBP3, NIM1K, WT1, EXOC7, ST3GAL4, MVB12B, B4GALT2, CD59, PPP1R12B, UBE2QL1, DNAJC18, MOV10L1, LAMA5, CUX1, PTK7, GPRC5C, LAMC3, IFI6, ZMYND8, TNR, TFAP2C, KLHL29, TMEM184B, NIBAN2, DNAJB6, FBXL17, INPP5D, CELF4, FGD5, SMOC2, AFAP1L2, ZNF839, NEK6, TOM1L2, RAB35, RADIL, TNXB, SRCIN1, OSR2, MAP1B, BCAS4, KIAA0930, EEIG1, CST7, IFNLR1, CDC42EP4, MAPK15, MICALL2, SLC4A2, BOP1, CROCC2, HOXD3, ANKRD65, KIF26A, SLC5A2, RALGDS, AK8, FOXO3, FYN, CALM3, CRYGN, DOK5, ABCB9, GRHL2, PROZ, HTT, KCNQ3, CASZ1, FHAD1, SAMM50, GNG7, NSMCE1, TCIRG1, EMID1, SLC45A4, DDX31, MAN2B1, PCNT, PCSK6, PLXNA2, RIPOR1, CACNA1H, TMEM150B, MAST3, MYH14, TRABD2B, TRAF3IP2, NR1H2, NAPA, TCOF1, SYNJ2, SLC41A3, TRERF1, SLC2A6, SLC6A20, KCTD17, SNTB1, SORBS1, RXRA, PER2, ZFHX3, SLC66A1, FA2H, MAP4K1, SLC25A1, HKDC1, BTBD19, MTUS1, ACP7, TBC1D22A, DOCK9, ATP2B2, MYO10, SMPD3, OXT, ADRM1, TRAPPC9, MAN1B1, PLA2G2C, DPH7, NINJ2, DBX1, IRF2, LRP5, LHPP, KDM6B, CHST8, PIK3C2B, BCL2, MAD1L1, PANK4, SRGAP3, PRKCA, ZMIZ1, GET4, KLF3, RAPGEF5, NPHS2, CTNND1, PPM1F, NALCN, NAPRT, WDFY4, INSL3, PALLD, PTGIS, BCL3, PRRX1, HECTD4, ADORA2A, CORO7, BEND6, FGFRL1, LMOD1, INTS1, BATF, ARSB, XG, IGLON5, ERAP2, F2, LRRN2, YEATS2, RPUSD4, ARRB1, WDR1, KIF14, FAT3, BAIAP2, EFNA5, CFAP100, NELFA, MATK, CD6, GNAS, B3GNT9, ME3, TIMM17A, LTF, BCAR1, ENOX1, CACNA1B, RIN1, IRX5, ERC1, CAPZB, NEDD4L, EXTL1, ABCB8, BMAL1, TWIST2, IKZF1, ADCY5, SOX9, BRF1, GSE1, LIMS1, KIF25, ARHGEF19, WDR20, LPCAT1, MYOM2, VAPA, PIEZO1, MAFG, ADAMTS15, MTCL1, USP7, UHRF1, FOXK1, KIAA1217, PKD1, PAX5, POC1A, DPF3, SLC9D1, RNF122, ADCK5, KYAT1, DNAH17, RNF144A, SLC22A14, MLC1, CDC42BPB, CMIP, DLGAP1, MED27, CDH4, PXDN, STRADA, ZBTB16, ISL1, NBEA, LRP2, SLC6A3, SLC29A4, STARD10, CCBE1, DMPK, TBX18, SYT7, FBLN1, COL4A2, GFM1, EXD3, CACNA2D4, EDNRA, RCBTB1, ALPK1, SORBS3, RGS9, CROCC, APBA1, TNFRSF11A, IGDCC4, RHBDF2, FOXN3, ABCF1, RARRES2, EFR3B, ATXN7, JPH1, FAM222A, NFASC, SKI, CNTN2, PEBP4, ZBTB20, SORCS3, PDCD11, ASB10, SCRN1, MMD2, ZCCHC2, TACC1, MYLK2, GOLGA7B, PTPN3, ARVCF, ACOXL, LAMB3, HSPG2, TSHZ1, NFIC, CDH13, TTC7A, ITPK1, LHX2, PPP2R5C, THRB, SEPTIN9, SCN4B, NUP210, LBX2, BRD3, LIPA, CHST15, RFX1, TTC12, KHDC3L, KCNQ1, SPSB4, LHFPL2, NFATC2, GYG2, AGPAT5, CCDC60, SRC, PLEKHG6, ZNF831, NFATC1, TLE3, SH2D5, FAM193A, MEIS1, KAT6B, PRKAG2, ZNF532, PHKG1, TBXT, SEMA4C, TTC7B, AGXT, CNBP, SYT2, PPFIA4, AKR1E2, ADARB2, KLF4, ST3GAL3, SMAD7, TANC2, NTN1, CXCL2, B3GAT1, MIPEP, TOX2, ADTRP, SIX2, ADGRD1, CRADD, IL17D, EPAS1, RSRC1, CTBP1, RAMP1, PTPRF, ESPNL, RASA3, SLC60A1, NPHP1, MAN2A1, PITX1, TNNC2, CHMP4C, TNFRSF19, ADGRB1, SLC38A8, PLXNA1, AP2A2, CNTROB, EPHA8, RGS16, RPL3, GLB1L2, SMG6, CRACDL, CACNG1, ALX3, CTNND2, KCNK10, MPL, GREB1, PLEKHO1, PCDH1, UBE2E2, ESAM, PPP1R37, MCOLN1, CARS2, OXR1, SLC16A3, IFFO1, DIP2A, TMC7, FOXF2, ZNF787, ITGA7, JPH3, SIM1, WDR25, TFEB, NRP1, XPO4, FAM117A, MUL1, RAP1GAP, LRIG1, GREB1L, SLC25A45, ADAMTS2, PDE10A, CYB5R3, PTPRN2, HLCS, LRRC27, ZNF235, AFDN, BIN1, SAPCD2, LATS2, BSND, TBL1X, CIPC, CUL4A, ERFE, PRRC2B, COPS7A, PADI2, BRSK1, SLC12A3, NOP14, CLIC3, SLC27A4, ASB18, PCBP3, UBC, PERM1, GTF2IRD1, GXYLT2, TMEM250, NID2, MAPK12, CSRP1, TPCN2, PDXK, TSPAN9, TBX4, WNT7A, ARHGAP39, ADCK1, ZNF516, CHCHD6, CDIP1, NEURL1B, MICAL2, CD276, PARVB, STK24, LFNG, TOM1, GALC, NAV1, TUBB6, QTGAL, GATA6, BCAR3, CYSTM1, RCC1L, SDC3, AGAP1, BRD1, BCL11B, CAMSAP1, PIK3R4, MAPK4, CSTPP1, NOTCH1, ZNHIT3, RFTN1, TFAP2E, TRANK1, FOXN1, CA4, NTRK3, NUDCD3, VAT1L, SNRPN, ZDHHC3, IQSEC1, TSPOAP1, SLC19A1, KLF13, PLA2G2A, SLC39A11, MALL, CACNA1S, GNA12, ITPR3, PTDSS2, TOB2, SLC45A3, SULT2B1, COL18A1, TNFAIP8, RAB11FIP3, MBP, SARS2, SEZ6L, MLST8, LYRM4, FOXP1, OSBPL5, PIGL, ADAMTS4, SMAD3, CNTNAP5, P2RX6, CABLES1, CENPU, BEAN1, UBE2E1, ACOX3, ABTB2, RNF157, TEX264, HLX, LRRC56, RAPGEF1, CARS1, RASAL3, ZFYVE28, ALPK2, PROM1, RUNX2, ZHX3, PUDP, STK40, MSRA, SH3BP1, PPP1R13L, PWWP2B, CCDC42, HOXB7, SCUBE1, PLA2G6, DYNC1I1, COX10, ERI3, DOP1B, TLN2, PDHX, OSBPL10, SNED1, GRK5, KAT2B, DNAJC4, ZNF385D, MEST, PAX3, NR2C2, ADAMTSL1, PITPNM2, ERN1, SPI1, ADGRL1, ADCY1, CORO6, ABRA, KIRREL1, SLC9A3, ZBTB46, EIF3K, RPL3L, CHAT, BEND5, MLLT1, PALD1, STK10, TAGAP, PLXND1, PKP1, SLC38A3, IL3RA, PAX6, SPTAN1, SLC12A8, SBNO2, GALNT11, PGS1, CHRD, RHOF, ATP6V1G3, SHANK2, FARP1, ACE

Column: 12864_2026_13308_MOESM1_ESM.xlsx-Table_S27-Unnamed_15
Genes (167): SNED1, KCTD12, PPM1F, ADAP1, USF2, TWIST2, ZNF831, PHETA2, FAM170B, TREH, SOWAHB, ARVCF, NNAT, NIPA1, NHLRC4, ARF4, CHRM1, GRIN2C, HTATIP2, ESX1, MLC1, NINJ1, AGAP2, MEST, PABPC4L, TRAF3, BMI1, IRX3, PTMA, LRRC74B, TBX1, SPON2, ATP1B3, KCNC1, ENG, CAMSAP2, LAD1, MSMB, SLC1A5, ERCC2, PAPOLB, SPECC1, TRIM10, OIP5, SLC6A6, GHRL, CNTFR, MYL3, SAMD11, GCLC, NKD2, BEX5, SACK1F, RAP1B, KRTCAP3, SDC3, FSIP2, ECE1, LRRC4B, DDT, S100A2, GPT, CRYAA, IRX6, SOX15, AK1, MRPL28, VEGFB, NTN1, CANT1, CHMP5, GLIPR1L2, HOXC11, GPR132, PKP3, WIPF3, MT1E, GLB1L3, PTPRA, THAP7, TNNI1, ESRP2, SRRM1, BCOR, TBX18, FEZF2, MAB21L4, UPB1, SOBP, GPRC5C, TCN2, SPACA4, PLXNB2, HMOX2, ISL2, PARVG, SOCS3, TRIM56, TPPP3, PDE6B, MAPK11, PLEKHG4, DNMT3A, NSMF, EHBP1L1, SCARF2, PITX1, SSTR5, RBM20, SLC7A10, ASRGL1, ABCA13, NAPRT, RPS29, ACOX2, GCGR, LCAT, LSP1, CD151, SMTN, HOXC5, CLCN2, PEG3, RAMAC, CLASP1, F10, ALDH1B1, AGO2, SFRP2, H1-8, MEOX2, ELL, CRYGN, CSPG5, ECEL1, FZD10, NSD2, MB21D2, TMC8, FBXO43, SLC30A10, EFNA3, CALCA, RASIP1, TOE1, PDCD1, NKX2-3, C1QL1, KLHDC7A, FOXI2, B3GNT2, INS, CLEC6A, ABTB1, PNPLA6, TRIM37, AJM1, TNNC2, HHATL, PTGDS, TMEM184A, ARHGEF7, MSX1, SOAT1, BRICD5, AKT1, INPP5D

Column: 12864_2026_13308_MOESM1_ESM.xlsx-Table_S27-Unnamed_16
Genes (1603): KCNA5, CSMD2, PAX6, KCTD16, FLNC, AGRN, SEPTIN9, DOCK9, P2RX6, SLC6A6, VCPIP1, RIGI, KCNK10, MYO18B, NOP14, KRTCAP3, STARD5, COL4A2, KDM4B, ITIH4, SYNM, FOXN1, PLEKHA6, TSNARE1, HOXB3, EPHB2, NUP98, MPL, TMPRSS2, DBNDD2, TMEM108, ISY1, SLC16A3, ZBTB46, SLIT3, PER2, MAEA, EPN1, ANKH, SLC8A3, MYLK2, DHX32, HTT, PLPP7, AIPL1, VAC14, DGKD, SARDH, ZCCHC2, RNF144A, MIPEP, MFN2, FOXN3, PPP1R13L, SLC2A6, FOXK1, UBC, ANO6, TNNI1, SLC10A7, RANBP3, FAM222A, PCDH1, PLXND1, F3, ZNF574, TFR2, ENPEP, SLC12A8, MUL1, LRRC55, HIVEP3, PEG3, PHOSPHO1, PODXL2, ADAMTSL1, ERFE, PNMA1, EEIG1, BCAN, SAE1, KCTD17, DBH, CCDC116, JPH1, SLC22A12, AMZ1, GRHL2, PKD1, TECPR1, EMID1, CATIP, RREB1, DLL1, NEK6, WNK1, RXRA, AFF3, ACOT4, RPS6KA2, CARS1, MEGF11, RFX2, ERGIC1, RPTOR, KLF4, TMCO4, CCDC88C, NR2C2, SZRD1, RALGAPA2, ERC2, ZC3H4, ERI3, TANC2, NUSAP1, PHLPP1, KIF25, NDUFA7, UBP1, INPP5D, NTRK3, C2CD4C, DTX2, PPP1R27, MLLT1, FBLN2, XPC, OTX1, TBX1, ATP8A2, VGLL4, EDAR, SNX25, RHBDF1, SNTG2, TCOF1, MYO16, ARPC1B, SBK2, INTS1, KDM6B, HOXC5, CLEC18C, SPTB, ZNF839, PDE8A, PTPRF, HS3ST3A1, P4HTM, PLCL2, FBLN7, WDR97, UBR4, LIPA, BCAS4, ACTN4, ABCA6, SOX9, TPRN, CRYGN, EXOC6B, PGAM5, RPL3, DLG5, NFASC, SEZ6L2, SAMD11, FERMT3, EPB41L4B, TSHZ1, BIN1, PTPN3, ITPK1, COL6A3, RAMP1, BEND6, LSP1, SSBP4, GATA6, NKG7, MAST3, BAIAP3, VPS37B, EPS15L1, TMEM9, SRC, MAPK4, MYO5B, REEP6, UBASH3B, ZNF771, CLIC3, GTSE1, DMPK, FZD5, NUDT14, PAX8, SCMH1, CSPG5, FAM163B, HEYL, NPHS2, NOVA2, PRSS56, LRRC3B, ALDH1A3, LIMD1, DPEP1, MROH1, GPRC5C, SLC45A3, RHOD, SPI1, CIITA, OSBP, CDH4, FZD9, MYMK, GALNT11, LAPTM5, LRRC61, NEURL1B, GPR107, GSTT2, GPRIN3, SMAD3, BACH1, ATF6, SMAD7, C1QL2, SLC20A2, MRM2, PTPN1, IP6K3, XPNPEP1, TNNT3, COMP, SLC9A2, NANOS2, S100A13, TBX18, WNT7B, KLHL29, EPHB1, NYAP1, ZSWIM9, ASIC3, CD276, NELFA, TSPOAP1, ZFPM1, EXTL1, COL14A1, MPP4, CTNND2, ADAMTS4, PLEKHM1, SLC25A1, PPL, ZFTA, DOCK4, FGF8, NOP53, OR10AC1, ISM1, B4GALT2, CFAP100, GJB5, KLHDC4, METTL13, DUSP15, GATA2, TBC1D14, SDHB, SCN5A, SEMA6C, GALNS, IGDCC4, SLC25A10, SIGLEC1, USH1G, SPRY4, ARX, ASB10, NF2, DNAH2, DNAJB6, CPT1C, SORCS3, KCNT1, HIC2, SHANK1, DAG1, NCOR2, TNNI2, GNAS, ABCA3, COX10, ZDHHC1, DNAAF5, TEAD4, BTBD19, ADCY5, INPP5A, NALCN, ADGRB1, PEPD, AHSG, MXRA5, SMOC1, ERN1, SIPA1L3, NFIC, SH3PXD2B, FYN, GAS6, UNC80, TFEB, PRMT8, MTA3, RNF114, ADGRL1, EMILIN3, ATP6V1C2, SNTB1, IRF4, KLF13, ALPK2, CHD5, ARHGEF19, GPR25, ARHGEF10, HMOX2, CLDN7, NID1, FLNB, SPSB3, ECPAS, SACK1F, ABHD17A, HIP1, FOXF2, SARS2, ANO1, KANK1, SYNJ2, AGAP1, VAV2, MTA1, ATXN7, RAB5C, EMILIN2, TMEM184A, PACSIN3, ONECUT2, CACNG4, OSR2, OXT, MMP25, MCPH1, AKNA, LRIG1, EPAS1, PSD4, SH2D3C, FAT1, MVB12B, ADCY4, BRF1, DRC11L, CACNA2D2, PASK, NKX2-5, PRDM1, KLHL26, RAB37, SLC66A1, ABTB3, VPS18, TBL1X, PCNX3, RARRES2, PIGL, EPS8L2, DNAJC18, MED27, TAFA5, SIX2, NINJ2, KIF1A, BSND, TBXT, SLC25A25, ADAM33, CIPC, NYX, PPFIA4, CSRP1, MYH11, LRP2, KIF14, BCAR1, RADX, PDE10A, SLC25A20, SMOC2, SLC24A3, RAF1, NR2F1, APLP2, SCIMP, STKLD1, HSD11B1L, EVL, PPM1F, CSNK1G2, MRTFA, FGFRL1, TEX264, METTL27, NR5A2, RPL3L, ADARB2, SBNO2, MITF, NMNAT2, PKMYT1, CRYBB3, TTC7B, RFX1, EFNB2, RGS9, SIK1, G6PD, PSMC1, ACE, BRSK1, CD248, MARK2, ITPKB, PEBP4, TIMM17A, ATP6V1G3, MAN1C1, ZNF385D, CNTNAP5, SHISA4, EBF3, CLUH, SRGAP3, NES, MAFK, HOMER3, CABIN1, COL27A1, RSPH6A, CDH23, TRIO, FAM53B, DBX1, TBC1D24, LRRC4B, IGHMBP2, PPP1R13B, PODN, ASRGL1, PNLDC1, KCNQ1, PPP2R5C, UBXN1, ACTR3B, GRIN1, ATP2B2, EVC2, GREB1L, IGLON5, DNAJC4, AK8, PARVG, FAM170B, UBE2QL1, CDK5RAP2, RAET1G, DOK4, SULT2B1, MGMT, SLC29A3, SPSB4, CPNE5, TMEM50B, CYSRT1, CAMKK1, KCNC4, DYSF, CYB5R3, LRRC8D, GIT1, DIRAS3, ENG, MAFG, PODNL1, CDC42BPB, LRP8, MEGF6, VAT1L, NOTCH1, AFF1, ST3GAL4, SLC29A1, GTF2IRD1, KIF26A, ZNF423, TBC1D22A, MICAL2, NPAS3, P2RY2, SLC38A8, DIO3, RRP1, TRIM25, AGPAT4, HHAT, MAPRE2, RUNDC3A, CBFA2T3, FZD10, SLC22A1, CAPZB, SHOX2, CHST8, PALLD, LEFTY2, CTBP2, ACOX2, PLA2G2C, MOV10L1, NEK7, KCNH1, MYOZ3, CELF4, FHAD1, DNMT1, TNNC2, GALNT17, LCN8, VWA5B1, KAT6B, FGF17, ARHGAP39, COL13A1, MYRF, MAN2B1, TRAPPC9, CNTROB, GAS2L1, MB21D2, HPDL, OSBPL5, PUDP, LATS2, BRD1, STARD10, NAPA, WDFY4, IRX5, COG1, IRX2, RAB35, KIF3A, LMNTD2, MTCL2, NDE1, ADTRP, SIM1, ESAM, ABLIM2, P3H3, INTS11, ADGRD2, FYCO1, LTB4R2, LRRN4CL, PPP1R16A, ELL, CTNNBL1, NAV1, CYB561, PXDN, ADAP1, HOXA5, CENPU, DPH7, SHROOM2, DIPK1B, HTRA1, FAM181A, PCSK6, LRRC14B, RASIP1, TRAF6, NKAPL, TVP23A, MPG, ADRM1, UHRF1, ICE1, FARS2, FOXP1, UBE2E2, GAK, FGD5, DYNC1I1, KCNG2, ATP8B1, JAKMIP1, IL34, TNXB, GSE1, ALX3, SLC38A3, TMEM221, CASKIN1, POLR3A, ACP7, FNDC1, ADAMTS15, SAMM50, C1QTNF8, COPS7A, MINDY4, RNF122, SCAF4, KREMEN2, FOXS1, MFAP3L, BCL2L13, ABCB9, BANP, FBXO39, KLF3, NIM1K, LARS2, GSN, NUMA1, PROM1, FAM167A, SORBS3, PALD1, PRKAG2, GPR153, FECH, OPN4, KCNH8, RBP1, GAREM1, SIRT2, MYO1C, FAM131C, SYNPO2L, CALM3, SOCS3, DDX31, PPP5C, GRIN2C, LIMK2, CD34, PRRX1, TOM1L2, CDK6, REXO1, SLC8A2, ABRA, IL21R, MYH14, TTC7A, SH3RF3, ZCCHC3, SEZ6L, LRRK1, MORN1, TMC7, TENT4A, VAPA, LPIN2, MTCL1, EN1, CRB2, GPR158, ANKRD65, WWOX, SDK2, MZF1, IRS1, TNFRSF11A, DSCC1, MMD2, PRR35, WNT10A, CACNA1H, AGO2, PWWP2B, LMOD1, MBP, PLA2G6, PROZ, ESPN, RHOF, MSANTD1, MICAL3, CDIP1, ISLR2, NIBAN2, ABTB2, PKP1, POLN, RELT, CD6, SNX29, JAKMIP3, MED15, GFOD1, TBX4, ARHGEF2, TJP3, SLC6A19, EFHB, DOK5, GXYLT2, ZMYND8, SLC12A4, TSPAN9, UPB1, THRB, CACFD1, COL26A1, CTNND1, AS3MT, ITPRIPL1, CCDC42, EBF2, PTGIS, CORO6, MAPRE3, MAP3K9, NEU4, SH3BP5, SLC45A4, PTP4A3, MICALL2, SLCO5A1, PMPCA, MEST, NEDD9, CNTN2, TMEM250, DDB2, AP2A2, IZUMO1R, TAS1R2, ASIC2, PLEKHG6, SEC61A2, LPCAT1, CRHR1, LHX2, ITPR1, ST3GAL5, NALF1, TFAP2E, CHRD, ZNF831, SLC4A2, IL3RA, S1PR3, NAT14, CD247, SNRNP70, CYGB, VIPR2, KCND3, MYT1L, NSMF, HMCN2, NDST1, DLGAP1, OSBPL1A, TUBA8, POMK, GNA15, HECTD4, ARHGAP22, TFAP2C, GPC1, PELI2, APBA2, KIF7, RAPH1, PRLHR, BMAL1, TTC28, MAP7D1, BICRA, KCNQ3, MSRA, PTDSS2, BSN, TECPR2, VAPB, USP49, ZNF536, SAMD14, LBX2, TOB2, SYNPO2, PLEKHO1, LPIN3, ARSB, RAP1GAP, PRR5, RFTN1, AMH, CROCC, CTF1, ALS2CL, ADCK1, FGFR2, DUSP8, AFAP1L2, SEMA5B, UNC5B, CDCP2, GPR132, PGS1, PDXK, PLD1, SH3BP2, NR1H2, STRADA, SPINT2, DIP2A, SNRK, TLX1, TMCC2, CEP170B, SYNE3, TRPV2, PEAK1, WNK2, KLK15, MYL10, RAB20, TRIP6, DPF3, LDHD, PPM1H, LIMCH1, LTF, TSEN54, RNF157, HACL2, ITSN1, KL, HHATL, NID2, BCAR3, RP1L1, TNS2, SORCS2, SLITRK5, CDH15, CLEC16A, ZBTB7A, SNAI1, ADCY1, LRRN2, LETM1, CCDC106, PEAR1, ZBTB7C, BCL11B, EFNA5, MEF2D, ITPRIPL2, TSPYL5, OSBP2, FARP1, ADAMTS14, FGF6, GRM4, SAMD12, CA4, CEP85L, MTUS2, CTIF, LHFPL2, TELO2, NRDE2, TMEM184B, ARHGAP9, TLE3, MAP4K1, GALC, TMEM94, ACOX3, OTOG, SLC17A7, PIM1, DNASE1L2, CACNG1, IGF2R, SYT3, ALPK1, POC1A, QTGAL, ZNF235, CD59, WDR59, DAB2IP, NTM, SLC9A4, SHANK2, PON1, SCAI, ATP11A, PTGIR, VPS35L, OSBPL10, INAVA, AGXT, MCTP2, CNN3, MGLL, LAMB3, AGGF1, CSNK1D, HIC1, MAP2K6, FRMD1, PITX3, RIN2, CFAP99, PAX3, PRAG1, GNG7, RAPSN, PLEKHG2, CNOT3, SCN4B, ZBTB16, ARHGAP27, MTUS1, PPFIA1, DPP6, SKI, GPR62, MEI4, LAMA5, UNC93B1, FMNL1, PTPRN2, ERAP2, TRIM8, SBK1, ZBTB20, FBLN5, ADORA2A, SNRPN, TMEM198, GLB1L2, GAL3ST2, ESPNL, CMBL, SPPL2B, NTN1, RAMAC, NR4A1, ALKBH4, CHD6, LTBP3, IFFO2, SMPD3, SLC7A5, CTBP1, ACTN3, CASZ1, CNOT12, ZFYVE21, PITPNM2, MS4A1, RCBTB1, ADAMTSL2, NBEA, SLC19A1, KRT78, NOS1AP, ASB18, LRRC8E, MYO18A, KIAA1671, LYRM4, IKZF1, ADCK5, IRF2BPL, DMRT2, TSSK1B, BEAN1, NLRC5, IFI6, F7, CLMN, TTLL12, ARFGAP2, GRM5, RAPGEF1, XG, PAX5, JRK, RHBDF2, CHMP4C, NODAL, EXOC7, IQGAP2, SLIT1, MMRN2, APOBEC2, PPP1R12B, FAM124B, DZIP1, MALL, DCDC2C, ADAMTS2, PACSIN1, SLC27A5, PES1, LRRC56, AKAP13, SLC41A1, TRANK1, CNN1, KCNK13, FAM111B, ITPR3, EVA1B, ITGA7, LGI3, KYAT1, KMT2C, TSC2, MCC, PITX1, PACRG, ADAMTS10, RANGAP1, DRC4, ADAMTS17, PHKG1, EXD3, GNA12, TTC12, PCNT, BFSP1, PRRC2B, PAX1, ZNHIT3, APCDD1, RAB11FIP3, RBM20, KRT83, NACC2, TAGAP, SH3BP1, ZDHHC2, PADI2, LRFN1, EIF4EBP1, MOK, TMEM150B, CD300H, PALM, GTF3C1, FRMD4A, MATCAP2, EFCC1, RPUSD4, IFNLR1, HOXB1, SIPA1, IGFN1, BCL2, KIF21B, YEATS2, RALGDS, SEMA5A, FBRS, ABCA7, HS6ST1, TRAF3, UBE2E1, IGSF21, EPHA2, PIK3C2B, RAPGEF5, SLC41A3, LINGO4, SH2B2, PHC2, NPHP1, HLCS, CA3, SLC12A7, ZNF787, OXR1, SLC29A4, CDC42EP4, PLA2G2A, ADAMTS7, DACT3, USP7, NPTN, RASA3, TMPRSS13, TLN2, MCOLN1, NUDCD3, GOLGA7B, EFR3B, ZNF516, TXNDC11, FRMPD1, ROBO4, BRINP1, LARP4B, SH3TC1, ATP7B, RARB, LOXL4, PKP3, HOXA4, NFATC2, GAS7, DCUN1D2, RSRC1, DRC11, JPH3, IGFALS, FA2H, PRX, ACSL1, FAM193A, POLR2H, ELMO2, SACK1E, PPFIA2, CAP2, ZNF784, RIN3, NCDN, ADD1, PERM1, MAP4K2, TOM1, CACNA1B, TGFBI, ENOX1, NSUN5, PCGF3, NUP210, RASSF10, PRRT3, ABTB1, SULF2, GALR1, SMPX, EDRF1, LRRC3, BCR, FBXO15, NEDD4L, SLC9A3, PGAP6, PTK7, PPP2R5D, SLC9D1, SRCIN1, PANK4, CSTPP1, EPHA8, PCBP3, MATK, HLX, B4GALT6, LTBP4, SLC5A2, MACROD1, EIPR1, TRAF3IP2, MAPK15, TNFAIP8, IRF2, SACK1H, ZDHHC8, LYNX1, IQSEC1, VASH2, ST3GAL3, TNR, ZDHHC3, RUNX2, AFDN, ZNF532, GRHL3, GRK5, FAT3, LFNG, SH2B3, SLC22A31, HDAC4, SYBU, BUB1, ANKRD9, HPCAL1, CRACR2B, SNAI3, GRB10, TRERF1, FOXO6, CCR10, RIPOR1, YWHAG, ADGRA2, SDK1, RUVBL1, CCNP, LAMC3, PIK3R4, NR2F2, RAD52, FSCN2, F2, CARS2, RXFP3, PDCD11, CSGALNACT1, B4GALT1, EXOC3L4, TACC1, SAPCD2, KCNG3, IKBKB, FGFR1, SLC39A11, FOXO3, NRP1, KCNC1, RUNX1, CD93, COLEC11, SLC22A23, RNPEP, FIBCD1, SMG6, HSPG2, EPPK1, NBDY, CHCHD6, B4GALNT4, KIRREL1, FKRP, KREMEN1, TUBA3C, SCARF2, BEND5, GRK3, CAMSAP1, PKM, DDC, MPPED1, RTL6, LRP1, SLC12A3, MMAB, CRYL1, ABCF1, B3GNT9, ARHGAP8, IFT122, PACS1, TGFBR2, GUCY1B1, SSC5D, RASAL3, FIGNL2, CCDC85C, TRPV3, GET4, KAT2B, CUL1, WIPF1, CUL4A, ARVCF, SCFD2, VSTM4, MAN2A1, STRIP2, WDR1, FAM217A, XKR5, MAP1B, RASD2, ADGRA1, TMEM131L, SYT7, ZNF469, EDNRA, CPLANE2, SCAF1, CIMAP2, TEAD1, CIB4, NPY, PHYHIP, ADGRD1, STK24, SDC3, DOK7, BCL3, TRIB3, FAM117A, MYO10, RCC1L, GREB1, CARD9, ZFYVE28, STK32C, ANKRD52, CORO7, EPHX3, GRAMD2B, AMOTL1, WNT7A, ISL1, DNAH9, EEFSEC, POLR3H, ERC1, FAM171A2, ZFYVE26, BICDL1, AP1G2, SORBS1, B3GAT1, WDR25, PPP6R2, AJM1, PEAK3, ERF, GRTP1, ARSG, MLC1, TRABD2B, TRPC3, SERPINB6, ABO, SLC25A45, CACNA1S, NFATC1, CYREN, RRBP1, NSMCE1, CHAT, LRP5, EVX2, CELA3B, NAPRT, SPTAN1, IFFO1, PIEZO1, COL5A1, RNF112, MSI2, LHPP, STX3, PACS2, APBA1, ANKS1A, SLC43A2, CRADD, LTB4R, MXD4, NAXD, RAB11B, ZNF366, DKK3, RADIL, CAMSAP2, IGF1R, CCBE1, SLC22A14, GALR2, ZMIZ1, BCKDK, DISC1, PRKCA, FBXL17, MEIS1, CUX1, AKR1E2, OTOF, CACNA1A, MAPK12, DOP1B, CRACDL, ARHGEF10L, BAIAP2, CHST15, SMTN, ME3, ATOH8, BMPR1A, KLF11, RGS16, CHPF, TUBB6, ITGB5, TUBA3E, RCCD1, IL4I1, EIF3K, LRRC30, SLC27A4, ATP1B3, EXOSC10, ADARB1, ACOXL, MAP1S, SRSF10, RBM15, ARHGEF15, EIF4EBP3, RBFOX3, SCRN1, GATA5, FBLN1, SYT2, CDH13, ANKMY1, GLP1R, PKLR, CLDN4, DNAH17, TAGLN3, SCUBE1, CSRNP1, STK10, PRF1, RBM19, ANO2, KCNK9, INSL3, NAV2, ASPG, LRRC24, MAN1B1, COL18A1, IL17D, GMDS, GRIN2A, ZHX3, PKN3, WDR20, FBXO32, EGR3, KSR2, AGPAT5, RHEB, BMI1, GYG2, DISP3, NLRP6, BAG1, MAGEL2, CROCC2, UAP1L1, CLEC14A, CCDC60, ALOX5, CMIP, WT1, RIN1, PTPRS, ARHGAP35, CXCL2, TNFRSF19, TANC1, STK40, RCC2, LRRC27, GATB, GGT1, POLL, PBX4, SP6, PRKAR1B, MPRIP, SNED1, BRD3, PLCXD1, HOXB7, AK1, GPT2, PIGQ, TCIRG1, ABCA2, ARRB1, EPHX2, HOXB4, ZFHX3, TMEM266, DKKL1, MROH2A, BATF, DEPTOR, PLXNA2, GALNT15, MYOM2, HIRIP3, HKDC1, CYSTM1, RIPOR3, HIF3A, TWIST2, LRFN3, SYDE1, SLC6A20, LRRN4, NKAIN1, RASGEF1A, TERT, TOX2, FTMT, SEMA4C, CXCL3, ARHGEF7, LHX6, IGSF3, LPAR5, PLXNA1, SIM2, TPCN1, PDE9A, SLC67A1, CABLES1, TRIM10, KANK2, HOXD3, TBX2, AHDC1, COTL1, GRIN3A, RALGPS1, DRAXIN, PPP1R37, CNBP, GRIP2, MEX3A, ABCA9, PARVB, MAD1L1, RTN4RL2, TSPEAR, BEST2, AKT2, FAM78A, LIMS1, RTN4RL1, VAX2, CELSR1, GLUD1, TCF4, NADSYN1, KIAA0930, CSMD1, KIAA1217, SLC60A1, SH2D5, TRMT61A, XPO4, MKX, TAOK2, CRTC1, SLC6A3, GGT5, TLE2, SYTL3, CHKA, GBX2, ABCB8, SPEG, WHRN, CST7, TPCN2, SOCS1

Column: 12864_2026_13308_MOESM1_ESM.xlsx-Table_S28-Table_S28_Integration_of_promoter_and_gene_body_DMRs_with_DEGs_in_L_LL_vs_T_LL
Genes (104): DTX1, MXRA8, CASZ1, CYGB, EGFR, EZR, VASN, CA3, RFTN1, PCMTD2, PTP4A3, SPTB, RBM15, COL27A1, SLC16A3, MMP17, MYADML2, MASP1, CACNA1H, IL6R, PTDSS2, CAV3, LHX6, DOK4, GPX3, SMYD1, TMEM119, IRS1, ATP2A1, SLC8A3, SNED1, SLC43A2, MYO18B, GADL1, SCN4A, IRF2BPL, SIGLEC10, SSC5D, CARNS1, CA4, SORBS1, CRHR1, CD248, PKMYT1, DISP1, MAMSTR, CRTC1, ADA, SLC25A25, FGFR4, UBE2QL1, LRRC14B, TRIM63, SMTNL2, RGMA, FZD8, SHISA2, ANKRD23, TMEM131L, RBM20, FOSL2, CIITA, NREP, SLCO4A1, MYOZ1, AQP1, TNFAIP2, RHBDF2, DBP, ATP1B3, TCF15, SPON2, IP6K3, MLC1, FAM222A, WBP1L, CACNG1, DDR1, MLST8, PTPN1, PEG3, ACKR3, DNMT3A, CXCL14, TACC1, FBXO15, CACNA1A, TMEM204, GPRC5C, ADGRF5, ANO1, ZBTB16, LZTS1, PLEKHH3, MYH3, FADS2, CACNA2D3, MBP, NECTIN1, FOXO1, PRKAG3, CD93, MAP1B, RGS6
